Gene lists read by software from the paper's tables and supplementary files (Rummagene). Names were converted to human gene symbols, whatever the organism studied; row order is not kept.

Genes (359): DLL4, GFRAL, TNFSF10, TNFRSF1A, TEK, TNFRSF1B, COL13A1, CEACAM6, NTF4, TFRC, EFNA1, INHBC, LEP, GH2, SIRPA, MADCAM1, FRZB, EPOR, GRIN2A, KIT, FGFR2, EFNA3, PLAU, VCAM1, TNFRSF10B, GRIN2D, NRG2, BMP7, PDGFRA, PLD2, ATP6AP2, CDH3, IGFL2, SSTR2, DSC2, CXCL14, NCAM1, HTR7, COL17A1, HTR2C, COL8A1, APOE, ACVR2A, EFNA2, ICAM4, FGF2, COL5A3, TNFSF12, DPP4, COL18A1, CEACAM1, ASIP, IL37, CXCL12, COL24A1, SEMA3E, FTL, HTR3E, GIP, FN1, VEGFA, TF, TIMP1, COL4A3, EDA, RSPO4, PLA2G2A, F11R, IGFBP3, IGF1, ADORA2A, CADM3, F10, VDR, PLXNB1, LEPR, ANXA1, CX3CR1, CD40, XCR1, WNT11, LRPAP1, DLK1, EFNB2, ERBB3, NRG3, CLEC2B, COL27A1, COL4A1, COL21A1, TBXA2R, ADGRG5, NECTIN2, ERVH48-1, NPR3, COL11A1, CDH7, SFRP2, EPHA4, PDGFA, COL3A1, COPA, THBS1, BMP8B, COL9A1, ROBO3, LGR4, EPHA2, C5AR1, COL5A2, NOTCH3, OMD, BMP2, SSTR1, PTN, MST1, EPHB3, CD200, CCRL2, NPPA, NOTCH1, LGALS3, CD55, NTF3, TGFB1, CDH1, BSG, MDK, WNT7B, TNFSF11, PTPRC, ACKR2, GNRH1, LAMC1, DSG2, GH1, COL5A1, SFRP4, FGF10, DSC1, WNT5A, VTN, C3, C5, RSPO3, ESR1, CCL2, UNC5C, NMU, WNT2, CDH6, PLAUR, AXL, DSCAM, COL6A1, NRG1, CD28, ICAM2, COL1A1, TREML2, NRP2, SFRP1, FTH1, ICAM3, F2, KDR, RORB, RSPO2, CSF1R, COL4A5, EFNA4, LRP5, THRB, WNT3A, JAM2, UNC5D, TYROBP, VWF, PDGFRB, COL9A2, NRP1, CD44, TGFB2, FGF1, CXCL1, FAM3C, EPHA3, FPR1, COL8A2, COL6A6, PGR, TNC, NTS, PTGER3, HGF, GDF11, JAG1, MTNR1B, COL1A2, CXCL17, ADORA2B, HLA-DRB1, SORL1, AGRN, COL26A1, CDH2, TGFBR3, PTH, CMKLR1, PLXNC1, TGFB3, COL15A1, WNT9A, CXADR, TNFRSF8, CSPG4, COL9A3, HTR4, CADM1, SLIT1, APP, TNFRSF21, ACKR3, CD80, PTGER2, PLXNB2, TULP1, NAMPT, NTRK2, CLU, HLA-C, PYY, CXCR6, MMP2, BDNF, PRLR, MERTK, COL6A5, UNC5B, EFNA5, SEMA4A, CSF1, PTGER4, XCL1, CD96, COL6A3, ESR2, GPR37L1, ERBB2, CD6, COL10A1, COL28A1, COL4A2, TNFRSF10A, GPR19, EGFR, ESAM, KNG1, LGR5, HTR3B, SELL, FBN1, NTRK1, CD226, CCR3, TTR, KLRG2, TACR3, GNRHR, CEACAM8, THRA, CD72, GRIN2B, SLIT2, PVR, NR3C1, COL14A1, IL16, EPHB6, FGF18, CDH5, PTPRU, ADGRL1, NTSR1, TNFSF4, FGFR1, NTN1, PF4, TNFSF15, HTR1D, DRD3, ANGPT2, NOTCH2, PDGFB, IGF2, CD74, NGF, PODXL, FLT4, GDF1, TYRO3, COL19A1, EPHB2, ERBB4, NECTIN1, HTR2B, LAMA3, COL16A1, COL4A4, ACE2, AR, FLT1, EREG, RELN, COL7A1, ADORA1, MET, COL4A6, JAM3, CD70, COL22A1, EGF, GPR37, APOA2, APLNR, LGALS9, SPP1, COL2A1, PTPRS, WNT2B, COL6A2, COL12A1, SEMA7A, LRP1, APELA, TNFRSF13C, FGFR3, CALCB, GRN, CCR10, PROS1, EPHB1, THY1, NGFR, EPHB4, PTGIR, S1PR2, LAG3, TNFRSF11B, ICAM1, GDF9, VEGFD, GLRA2, SELP, PTGFR, LAMP1, WNT4, WNT7A, CD46
Column: Table3.XLSX-significant_means-gene_a
Caption: Click here for additional data file

Genes (343): AGRN, SEMA4C, XCL1, NOTCH3, NTN1, TGFBR3, GRIN2B, NETO2, NTRK2, EFNA3, FLT4, GDF5, P2RY6, GPR35, PLAUR, CSHL1, CSF1, SELPLG, CYSLTR1, CEACAM8, EPHB2, ADRA2A, EFNA5, IGF1, PDGFC, C5AR1, ADRA1B, CD24, ANGPT4, CD34, CD47, LEPR, FGFRL1, NPR2, GDF1, DLL4, NR1H2, SEMA3A, TNFRSF11A, CELSR3, GPER1, CNR2, GHR, ANGPT1, CEACAM6, CLCF1, TNFRSF25, INHA, TNFRSF4, CLEC4M, EPB41L1, HAVCR2, PGF, EPHB1, PTPRK, PPARG, RSPO2, GDF7, CHRM2, CD226, INHBC, ALB, CD200R1, WNT2, DSC3, PDGFRA, NPR1, PLXND1, SLC1A5, WNT5B, THBD, RARRES2, JAM3, DLK1, IL1A, REN, NPR3, EPHA7, AIMP1, LDLR, TNFSF13B, CADM3, FGF9, HFE, BMP5, DSG2, IL19, SEMA7A, KITLG, GPR17, NTS, BMP8A, PTPRR, PPIA, LSR, AREG, SORT1, CD83, CD44, CYSLTR2, TAFA4, CHRM3, NTN4, TGFB1, CD80, CDH7, BDKRB1, ROR1, ESR1, EFNB1, NELL2, ITGAL, ERBB3, BMP6, PTH2R, NRG1, WNT3A, VEGFB, ARF1, CXCL16, SLC7A1, HBEGF, LIF, GDF15, FRZB, WNT5A, GRIN2C, IL37, SIRPA, BMP7, JAG1, AXL, CNR1, EPHA3, EFNA4, IL1RN, MRC1, CNTN1, PTH1R, TAFA5, APP, CLEC2D, NSMF, CADM4, IL1RAPL1, IL15, FAM3C, RIPK1, DAG1, BDKRB2, ADRA1A, TGFA, RPS19, MS4A4A, CCL2, ADGRE5, EPHA2, SOSTDC1, WNT11, WNT4, ESR2, NR1H4, WNT2B, CDH5, OSTN, ULBP3, NECTIN2, FPR1, GPRC5B, CCL28, IGFLR1, CCL27, PDGFD, EGF, VEGFA, FGFR4, CD86, CDH2, CD36, IGF1R, NTF3, ACVR2B, RORB, NAMPT, CX3CL1, TNFRSF12A, EDA2R, CD276, P4HB, MC1R, SEMA3C, CD22, RORA, MST1R, NPY5R, ERFE, VLDLR, UNC5A, BMPR1A, ROR2, SFRP2, CXCL1, SEMA4D, PRLR, BMP4, UNC5B, ALK, ADRB1, ACKR1, ADGRV1, FGFR1, FGFR2, ALCAM, ROBO2, SEMA6D, GPR55, GDF6, SCARA5, SEMA4G, ERBB4, NPY1R, EGFR, CADM1, NGFR, LRP8, PGR, PPARD, HGF, KDR, PDGFRB, COPA, NTRK1, MERTK, IL1B, SFRP1, KLRF1, NTF4, APLN, NECTIN4, WNT6, IL34, LGALS9, WNT9A, BDNF, RSPO4, ENTPD1, DPP4, PTN, FGL1, CCR10, DCC, EPHA4, BMP2, RSPO3, SELL, NOTCH2, TMEM219, COLEC12, CDH3, DDR1, NTRK3, NECTIN1, FGF22, SST, NMUR1, ADRA2C, TNFSF11, ROBO1, ANTXR1, TNFRSF10D, HTR4, ENHO, IL11, IDE, CHRM5, SEMA3F, NCAM1, FGFR3, EFNB2, CDH6, WNT7A, ADRB3, CD96, CXCR4, PTGER4, TF, GPI, F11R, SEMA6A, CXCL12, NR1H3, DKK1, GRN, EFNB3, TNFSF10, KLRG1, EPHB4, SMO, LGR6, TFR2, EDAR, EPHB3, MICA, LRP1, TYRO3, WNT7B, ESAM, APLNR, IL16, XPR1, MET, NRG4, NECTIN3, IGF2R, PSAP, OGN, C3AR1, PPARA, ADRA2B, VDR, VEGFC, GAS6, GDNF, GHRL, C5AR2, TEK, FLT1, JAG2, CHRNA1, TAC3, LGR4, IL36RN, GNRHR, TNFSF8, EPHA5, CD274, PTPRZ1, PTPRS, GDF11, SORL1, PODXL2, SFRP4, AR
Column: Table3.XLSX-significant_means-gene_b
Caption: Click here for additional data file

Paper: PMC9763897
